Paper: PMC8109113
Gene lists read by software from the paper's tables and supplementary files (Rummagene). Names were converted to human gene symbols, whatever the organism studied; row order is not kept.

Column: aging-13-202811-s004.doc-0-Var; aging-13-202811-s002.doc-0-gene
Caption: signatures associated with TMB using univariate Cox regression model from the above 109 DEGs (**Supplementary Table 4**)
Genes (108): A1BG, ABCG5, ABCG8, ACSL6, ADAMTS12, AKR1D1, AKT3, ANTXR1, APCDD1, APOA1, APOA2, APOM, ARMCX3, ARSL, CAPN12, CCL15, CDH11, CDHR5, CECR2, CES3, CLIP2, COL12A1, COL1A1, COL1A2, COL3A1, COL8A1, CRIPTO, CRYBG3, CYP2D6, CYP2D7, CYP3A43, CYP3A5, DCN, DDC, DDTL, DGAT2, DHRS2, DUSP4, EDA, EDIL3, ENDOD1, ENPP7, EPHA3, EXOC3L4, FABP1, FTCD, GALNT7, GNMT, GPAM, GRAMD1B, HCN3, HOXA13, IGSF23, KCNE4, KIT, LGALS3, LIMCH1, LOX, LPA, LTBP1, LUM, MLLT3, MMRN1, MOGAT3, MOXD1, NAT8, NID2, NOX4, NPIPB15, NR1I3, OLFML1, PANX2, PCDH18, PCP4L1, PDE1A, PFKP, PMEPA1, POSTN, PRKG1, PRODH2, PTN, RHBG, SCD5, SEC16B, SEMA6D, SERPINA4, SERPINC1, SERPINF2, SHBG, SLC22A25, SLC25A24, SLC2A2, SLC38A3, SLC7A9, SLIT2, SPDYC, SPP2, SSC5D, SULF1, TANC2, TC2N, THBS2, TLX1, TMEM45A, TNC, TTR, TUSC3, VCAN
